Source: Rummagene, which extracts columns of genes from supplementary tables. Genes are given as human symbols even where the study used another organism, and not in the table's order.

Genes (30): CA9 COL8A1 CPA4 CYBRD1 DHRS9 DKK1 DNER FBLN1 GAS1 HTRA1 IGFBP3 LAMA4 LOX MFGE8 MME MUC1 MXD4 NNMT PMEPA1 PROS1 RPS6KA2 SAMSN1 SEZ6L2 SPOCK1 SRGN SVEP1 TGFBR3 TIMP2 TP53INP1 VIM
Column: kfy183.nxml--Symbol
Caption: and the 48 most significantly up- and down-regulated genes at baseline are presented in **Table 1**  The 48 Most Significantly Deregulated Genes Between HBEC3 and T2-HBEC3 at BaselineLAD1CD9REPIN1KRT18P13DUSP6ST14EPHA1CLDN1HBEGFFOXA2EGR1TMEM30BRAB25UPP1FGFBP1HAS3IL1BEPCAM

Genes (17): CD9 CDC50B CLDN1 DUSP6 EGR1 EPCAM EPHA1 FGFBP1 FOXA2 HAS3 HBEGF IL1B LAD1 RAB25 REPIN1 ST14 UPP1
Column: kfy183.nxml--Symbol_1

Paper: PMC6204768
